Paper: PMC6996405
Gene lists read by software from the paper's tables and supplementary files (Rummagene). Names were converted to human gene symbols, whatever the organism studied; row order is not kept.

Column: FBA2-1-723-s006.xlsx-Sheet1-Gene_name
Caption: analyzed by Cox regression again, after which 11 significantly different proteins were identified (Table **S5**)  Click here for additional data file
Genes (13): AHSG, C3, CFH, CP, DEPDC1, EPHA5, HRG, LCAT, PIWIL4, PON1, PRAMEF12, SIPA1L1, TVP23C

Column: FBA2-1-723-s005.xlsx-Sheet1-Gene_name
Caption: were divided according to tumor stage (II or III). Eight proteins, given in Table **S4**  Click here for additional data file
Genes (12): AHSG, C3, CFH, CP, CRP, GC, GPLD1, LCAT, MBL2, MORC2, SIPA1L1, TVP23C
